Gene lists read by software from the paper's tables and supplementary files (Rummagene). Names were converted to human gene symbols, whatever the organism studied; row order is not kept.

Genes (55): ADGRF5, ADGRL4, APOH, APP, CCND2, CD93, CDH5, CLEC14A, COL3A1, COL5A2, CXCL6, ECSCR, EMCN, ENG, ESAM, FGFR1, FSTL1, ITGAV, JAG1, JAG2, KCNJ8, KDR, LDB2, LPL, LRPAP1, LUM, MSX1, MYCT1, NRP1, OLR1, PDGFA, PF4, PGLYRP1, POSTN, PRG2, PTK2, PTPRB, RHOJ, ROBO4, S100A4, SERPINA5, SLCO2A1, SPARCL1, SPP1, STC1, TEK, THBD, TIE1, TIMP1, TNFRSF21, VAV2, VCAN, VEGFA, VTN, VWF
Column: medi-103-e37717-s007.xls-angiotgenesetHUGO-AngiogenesisSignature

Genes (10): AGGF1, AMOT, ANGPTL3, ANGPTL4, BTG1, CHRNA7, RHOB, RUNX1, SPHK1, TNFSF12
Column: medi-103-e37717-s007.xls-angiotgenesetHUGO-POSITIVE_REGULATION_OF_ANGIOGENESIS

Genes (36): APOH, APP, CCND2, COL3A1, COL5A2, CXCL6, FGFR1, FSTL1, ITGAV, JAG1, JAG2, KCNJ8, LPL, LRPAP1, LUM, MSX1, NRP1, OLR1, PDGFA, PF4, PGLYRP1, POSTN, PRG2, PTK2, S100A4, SERPINA5, SLCO2A1, SPP1, STC1, THBD, TIMP1, TNFRSF21, VAV2, VCAN, VEGFA, VTN
Column: medi-103-e37717-s007.xls-angiotgenesetHUGO-HALLMARK_ANGIOGENESIS

Genes (41): ABL1, AGTR1, AKT3, ANXA1, APELA, APLNR, BMPER, CIB1, DLL1, FGF1, FGF2, FGFBP1, FOXC2, FUT1, GATA2, GHRL, GHSR, HDAC7, HDAC9, HMOX1, IL10, ITGA5, JAK1, JCAD, JMJD8, KDR, KLF4, MAP3K3, NRP1, PDPK1, PIK3C2A, PKM, PLK2, PPP1R16B, PTGS2, RHOJ, S100A1, SMAD1, SRPX2, TJP1, VEGFA
Column: medi-103-e37717-s007.xls-angiotgenesetHUGO-GO_POSITIVE_REGULATION_OF_SPROUTING_ANGIOGENESIS

Genes (21): ABL1, AKT3, ANXA1, CIB1, FGF2, FGFBP1, FOXC2, GATA2, HDAC7, HDAC9, HMOX1, JCAD, KDR, MAP3K3, NRP1, PIK3C2A, PLK2, PTGS2, RHOJ, SRPX2, VEGFA
Column: medi-103-e37717-s007.xls-angiotgenesetHUGO-GO_POSITIVE_REGULATION_OF_CELL_MIGRATION_INVOLVED_IN_SPROUTING_ANGIOGENESIS

Genes (54): ABL1, ADTRP, AKT1, AKT3, ANXA1, CARD10, CIB1, CLEC14A, CRIPTO, DLL4, EFNB2, EGR3, EPHB4, FBXW7, FGF2, FGFBP1, FOXC2, GATA2, GPLD1, GREM1, HDAC5, HDAC7, HDAC9, HMOX1, ITGB1, ITGB1BP1, JCAD, KDR, KLF4, MAP2K5, MAP3K3, MEOX2, MIA3, MMRN2, NOTCH1, NR2E1, NR4A1, NRP1, PDCD10, PIK3C2A, PIK3R3, PLK2, PTGS2, RHOA, RHOJ, ROBO1, SLIT2, SPRED1, SRF, SRPX2, STARD13, TBXA2R, THBS1, VEGFA
Column: medi-103-e37717-s007.xls-angiotgenesetHUGO-GO_CELL_MIGRATION_INVOLVED_IN_SPROUTING_ANGIOGENESIS

Genes (48): ACVRL1, AGGF1, AMOT, ANG, ANGPTL3, ANGPTL4, ATP5IF1, BTG1, C1GALT1, CANX, CDH13, CHRNA7, COL4A2, COL4A3, CXCL8, EGF, EMCN, EPGN, ERAP1, FOXO4, HTATIP2, IL17F, IL18, MYH9, NF1, NOTCH4, NPPB, NPR1, NUCLEOLIN, PF4, PLG, PML, PROK2, RHOB, RNH1, ROBO4, RUNX1, SCG2, SERPINF1, SHH, SPHK1, SPINK5, STAB1, TGFB2, THY1, TNFSF12, TNNI3, VEGFA
Column: medi-103-e37717-s007.xls-angiotgenesetHUGO-ANGIOGENESIS

Genes (116): ACTB, ACTG1, ACTN1, ACTN2, ACTN3, ACTN4, AFDN, ARHGAP35, ARHGAP5, BCAR1, CD99, CDC42, CDH5, CLDN1, CLDN10, CLDN11, CLDN14, CLDN15, CLDN16, CLDN17, CLDN18, CLDN19, CLDN2, CLDN20, CLDN22, CLDN23, CLDN3, CLDN4, CLDN5, CLDN6, CLDN7, CLDN8, CLDN9, CTNNA1, CTNNA2, CTNNA3, CTNNB1, CTNND1, CXCL12, CXCR4, CYBA, CYBB, ESAM, EZR, F11R, GNAI1, GNAI2, GNAI3, ICAM1, ITGA4, ITGAL, ITGAM, ITGB1, ITGB2, ITK, JAM2, JAM3, MAPK11, MAPK12, MAPK13, MAPK14, MMP2, MMP9, MSN, MYL10, MYL11, MYL12A, MYL12B, MYL2, MYL5, MYL7, MYL9, NCF1, NCF2, NCF4, NOX1, NOX3, OCLN, PECAM1, PIK3CA, PIK3CB, PIK3CD, PIK3CG, PIK3R1, PIK3R2, PIK3R3, PIK3R5, PLCG1, PLCG2, PRKCA, PRKCB, PRKCG, PTK2, PTK2B, PTPN11, PXN, RAC1, RAC2, RAP1A, RAP1B, RAPGEF3, RAPGEF4, RASSF5, RHOA, RHOH, ROCK1, ROCK2, SIPA1, THY1, TXK, VASP, VAV1, VAV2, VAV3, VCAM1, VCL
Column: medi-103-e37717-s007.xls-angiotgenesetHUGO-KEGG_LEUKOCYTE_TRANSENDOTHELIAL_MIGRATION

Genes (22): ADAM12, ADAP2, CHN1, COL5A3, EGFL6, FZD10, HOPX, HSPA6, LCP2, MMP9, MXRA5, PAMR1, PLXDC1, PMAIP1, POSTN, RPS11, STC1, TNFAIP6, TNFRSF21, TWIST1, VCAN, WDR77
Column: medi-103-e37717-s007.xls-angiotgenesetHUGO-LU_TUMOR_ENDOTHELIAL_MARKERS_UP

Genes (7): FLT1, FLT3, FLT4, KDR, NRP1, NRP2, PDGFRA
Column: medi-103-e37717-s007.xls-angiotgenesetHUGO-GO_VASCULAR_ENDOTHELIAL_GROWTH_FACTOR_ACTIVATED_RECEPTOR_ACTIVITY

Genes (30): ARNT, CADM4, CNMD, DAB2IP, EMILIN1, EPN2, FGF10, FGF18, FGF9, FZD4, GRB10, HGS, HHEX, HIF1A, IL1B, ITGA5, ITGB3, MMRN2, MT3, MYOF, NEDD4, NIBAN2, PDCD6, PRKCB, PRKD2, PTPN1, TMEM204, TNMD, VEGFC, VTN
Column: medi-103-e37717-s007.xls-angiotgenesetHUGO-GO_REGULATION_OF_VASCULAR_ENDOTHELIAL_GROWTH_FACTOR_RECEPTOR_SIGNALING_PATHWAY

Genes (26): ALOX5, CCL21, CCL25, CCL28, CCR2, CXCL12, ELANE, ETS1, FUT4, FUT7, FUT9, ICAM1, IL6, IRAK1, ITGA4, ITGB2, KLF4, MDK, NFAT5, PTAFR, RELA, RHOA, SELE, SELP, TNF, TRAF6
Column: medi-103-e37717-s007.xls-angiotgenesetHUGO-GO_REGULATION_OF_LEUKOCYTE_ADHESION_TO_VASCULAR_ENDOTHELIAL_CELL

Genes (6): ADAMTS12, ALOX12, CXCL10, FGF1, FOXP1, ITGAX
Column: medi-103-e37717-s007.xls-angiotgenesetHUGO-GO_REGULATION_OF_ENDOTHELIAL_TUBE_MORPHOGENESIS

Genes (21): CXCL13, FGF1, FGF16, FGF18, FGF2, FGF4, FGFR1, HRG, HSPB1, KDR, LGMN, MET, NOTCH1, P2RX4, PRKD1, PRKD2, SEMA5A, SMOC2, THBS1, TMSB4X, VEGFA
Column: medi-103-e37717-s007.xls-angiotgenesetHUGO-GO_REGULATION_OF_ENDOTHELIAL_CELL_CHEMOTAXIS

Genes (22): ADAMTS12, ADAMTS3, ADGRA2, ATP2B4, CADM4, CCBE1, CD63, DAB2IP, DCN, DLL1, HRG, IL12A, IL12B, JCAD, MYO1C, PTP4A3, ROBO1, SEMA6A, SMOC2, SPRY2, TSPAN12, XDH
Column: medi-103-e37717-s007.xls-angiotgenesetHUGO-GO_REGULATION_OF_CELLULAR_RESPONSE_TO_VASCULAR_ENDOTHELIAL_GROWTH_FACTOR_STIMULUS

Genes (6): ADAMTS3, CCBE1, JCAD, MYO1C, ROBO1, SMOC2
Column: medi-103-e37717-s007.xls-angiotgenesetHUGO-GO_POSITIVE_REGULATION_OF_VASCULAR_ENDOTHELIAL_GROWTH_FACTOR_SIGNALING_PATHWAY

Genes (13): ARNT, FGF10, FGF18, FGF9, GRB10, HIF1A, IL1B, ITGA5, ITGB3, MT3, PRKCB, PRKD2, VTN
Column: medi-103-e37717-s007.xls-angiotgenesetHUGO-GO_POSITIVE_REGULATION_OF_VASCULAR_ENDOTHELIAL_GROWTH_FACTOR_RECEPTOR_SIGNALING_PATHWAY

Genes (28): ADORA2B, ARNT, ATF4, BRCA1, C3, C3AR1, C5, C5AR1, CCBE1, CXCL17, CYP1B1, EIF2AK3, FLT4, GATA4, HIF1A, HPSE, IL1A, IL1B, IL6, IL6ST, ISL1, NODAL, NOX1, PTGS2, RORA, SULF1, SULF2, TGFB1
Column: medi-103-e37717-s007.xls-angiotgenesetHUGO-GO_POSITIVE_REGULATION_OF_VASCULAR_ENDOTHELIAL_GROWTH_FACTOR_PRODUCTION

Genes (16): ADAM17, AKT3, APLN, FGF2, FGFR1, GHRL, GHSR, HMGB1, IGF2, ITGA4, MDK, PDPK1, PLCG1, SIRT6, SP1, STAT3
Column: medi-103-e37717-s007.xls-angiotgenesetHUGO-GO_POSITIVE_REGULATION_OF_VASCULAR_ENDOTHELIAL_CELL_PROLIFERATION

Genes (20): ALOX5, CCR2, ELANE, ETS1, FUT4, FUT7, ICAM1, IL6, IRAK1, ITGA4, ITGB2, MDK, NFAT5, PTAFR, RELA, RHOA, SELE, SELP, TNF, TRAF6
Column: medi-103-e37717-s007.xls-angiotgenesetHUGO-GO_POSITIVE_REGULATION_OF_LEUKOCYTE_ADHESION_TO_VASCULAR_ENDOTHELIAL_CELL

Genes (94): ACVRL1, ADAM17, AGGF1, AGTR1, AKT1, AKT3, ANG, APELA, APLN, APLNR, ARG1, ARNT, BMP2, BMP4, BMP6, BMPR2, CAV2, CCL11, CCL24, CCL26, CCR3, CDH13, CXCL12, CYBA, DYSF, ECM1, EGFL7, EGR3, EMC10, F3, FGF2, FGFBP1, FGFR1, FLT4, GATA2, GDF2, GHRL, GHSR, HIF1A, HMGB1, HMGB2, HMOX1, HTR2B, IGF2, IL10, ITGA4, ITGB3, JCAD, JUN, KDR, LRG1, MDK, MTOR, MYDGF, NF1, NR4A1, NRARP, NRAS, NRP1, NRP2, PDCD6, PDCL3, PDGFB, PDPK1, PGF, PLCG1, PLXNB3, PPP1R16B, PRKCA, PRKD1, PRKD2, PROX1, RICTOR, RPTOR, SCG2, SEMA5A, SIRT1, SIRT6, SP1, STAT3, STAT5A, TEK, TGFBR1, THBS4, TNFSF12, VASH2, VEGFA, VEGFB, VEGFC, VEGFD, VIP, WNT2, WNT5A, ZNF580
Column: medi-103-e37717-s007.xls-angiotgenesetHUGO-GO_POSITIVE_REGULATION_OF_ENDOTHELIAL_CELL_PROLIFERATION

Genes (101): AAMP, ABL1, ADAM17, ADGRA2, AGT, AKT1, AKT3, ALOX12, AMOTL1, ANGPT1, ANGPT4, ANXA1, ANXA3, ATOH8, ATP5F1A, ATP5F1B, BCAR1, BCAS3, BMP4, BMPR2, CALR, CCBE1, CD40, CIB1, CRIPTO, EDN1, EMC10, ETS1, FGF1, FGF16, FGF18, FGF2, FGFBP1, FGFR1, FLT4, FOXC2, FOXP1, FUT1, GATA2, GATA3, GFUS, GPI, GPLD1, GRN, HDAC7, HDAC9, HIF1A, HMGB1, HMOX1, HSPB1, ITGB1BP1, ITGB3, JCAD, KDR, LGMN, MAP2K3, MAP3K3, MET, NFE2L2, NOS3, NRP1, NRP2, NUS1, P2RX4, PDCD6, PDGFB, PDPK1, PIK3C2A, PLCG1, PLK2, PLPP3, PRKCA, PRKD1, PRKD2, PROX1, PTGS2, PTK2B, RHOB, RHOJ, RIN2, ROCK2, RRAS, SASH1, SCARB1, SEMA5A, SIRT1, SMOC2, SP1, SPARC, SRPX2, STAT5A, TEK, TGFB1, THBS1, TMSB4X, VEGFA, VEGFC, WNT5A, WNT7A, ZC3H12A, ZNF580
Column: medi-103-e37717-s007.xls-angiotgenesetHUGO-GO_POSITIVE_REGULATION_OF_ENDOTHELIAL_CELL_MIGRATION

Genes (5): HSPB1, KDR, PRKD1, PRKD2, VEGFA
Column: medi-103-e37717-s007.xls-angiotgenesetHUGO-GO_POSITIVE_REGULATION_OF_ENDOTHELIAL_CELL_CHEMOTAXIS_BY_VEGF_ACTIVATED_VASCULAR_ENDOTHELIAL_GROWTH_FACTOR_RECEPTOR_SIGNALING_PATHWAY

Genes (15): FGF16, FGF18, FGF2, FGFR1, HSPB1, KDR, LGMN, MET, P2RX4, PRKD1, PRKD2, SEMA5A, SMOC2, TMSB4X, VEGFA
Column: medi-103-e37717-s007.xls-angiotgenesetHUGO-GO_POSITIVE_REGULATION_OF_ENDOTHELIAL_CELL_CHEMOTAXIS

Genes (7): GAB1, HSPB1, KDR, MYO1C, PRKD1, PRKD2, VEGFA
Column: medi-103-e37717-s007.xls-angiotgenesetHUGO-GO_POSITIVE_REGULATION_OF_CELL_MIGRATION_BY_VASCULAR_ENDOTHELIAL_GROWTH_FACTOR_SIGNALING_PATHWAY

Genes (53): ADAM17, AKT1, AKT3, ALOX12, AMOTL1, ANGPT1, ANGPT4, ANXA1, ATP5F1A, ATP5F1B, CD40, CIB1, ETS1, FGF18, FGF2, FGFBP1, FGFR1, FOXC2, GATA2, HDAC7, HDAC9, HIF1A, HMGB1, HMOX1, HSPB1, JCAD, KDR, MAP2K3, MAP3K3, NFE2L2, NOS3, NRP1, NUS1, P2RX4, PDGFB, PDPK1, PIK3C2A, PLCG1, PLK2, PRKCA, PRKD1, PRKD2, PTGS2, RHOJ, SIRT1, SP1, SRPX2, STAT5A, TGFB1, THBS1, TMSB4X, VEGFA, VEGFC
Column: medi-103-e37717-s007.xls-angiotgenesetHUGO-GO_POSITIVE_REGULATION_OF_BLOOD_VESSEL_ENDOTHELIAL_CELL_MIGRATION

Genes (42): ADD2, ALOX5, CCL21, CCL25, CCL28, CCR2, CX3CR1, CXCL12, ELANE, ETS1, FUT4, FUT7, FUT9, GCNT1, GOLPH3, ICAM1, IL6, IRAK1, ITGA4, ITGB1, ITGB2, ITGB7, JAM2, KLF4, LEP, MADCAM1, MDK, NFAT5, PODXL2, PTAFR, RELA, RHOA, ROCK1, SELE, SELL, SELP, SELPLG, SLC39A8, SPN, TNF, TRAF6, VCAM1
Column: medi-103-e37717-s007.xls-angiotgenesetHUGO-GO_LEUKOCYTE_ADHESION_TO_VASCULAR_ENDOTHELIAL_CELL

Genes (209): AAMP, ABL1, ACVRL1, ADAM17, ADAMTS9, ADGRA2, ADGRB1, ADTRP, AGT, AGTR2, AKT1, AKT3, ALOX12, AMOT, AMOTL1, ANGPT1, ANGPT2, ANGPT4, ANXA1, ANXA3, APOA1, APOE, APOH, ATOH8, ATP2B4, ATP5F1A, ATP5F1B, BCAR1, BCAS3, BMP10, BMP4, BMPER, BMPR2, CALR, CARD10, CCBE1, CCN3, CD40, CDH13, CDH5, CEACAM1, CIB1, CLEC14A, CORO1B, CRIPTO, CSNK2B, CXCL13, CYP1B1, DAB2IP, DCN, DLL4, DNAJA4, DPP4, EDN1, EFNA1, EFNB2, EGR3, EMC10, EMP2, EPHA2, EPHB4, ETS1, FAP, FBXW7, FGF1, FGF16, FGF18, FGF2, FGF4, FGFBP1, FGFR1, FLT4, FOXC2, FOXP1, FUT1, GADD45A, GATA2, GATA3, GDF2, GFUS, GIPC1, GLUL, GPI, GPLD1, GPX1, GREM1, GRN, HDAC5, HDAC7, HDAC9, HIF1A, HMGB1, HMOX1, HRG, HSPB1, ID1, ITGB1, ITGB1BP1, ITGB2, ITGB3, JCAD, JUP, KDR, KLF4, KRIT1, LGALS12, LGALS8, LGMN, LOXL2, LPXN, MAP2K3, MAP2K5, MAP3K3, MECP2, MEF2C, MEOX2, MET, MIA3, MMRN2, MYH9, NF1, NFE2L2, NOS3, NOTCH1, NR2E1, NR2F2, NR4A1, NRP1, NRP2, NUS1, P2RX4, PAXIP1, PDCD10, PDCD6, PDGFB, PDPK1, PECAM1, PIK3C2A, PIK3CA, PIK3R3, PLCG1, PLEKHG5, PLK2, PLPP3, PLXND1, PPARG, PRCP, PRKCA, PRKD1, PRKD2, PRKX, PROX1, PRSS3, PTEN, PTGS2, PTK2, PTK2B, PTN, PTP4A3, PTPRM, PXN, RAB13, RGCC, RHOA, RHOB, RHOJ, RIN2, ROBO1, ROCK2, RRAS, S100A2, S100P, SASH1, SCARB1, SCG2, SEMA4A, SEMA5A, SERPINF1, SH3BP1, SIRT1, SLIT2, SMOC2, SOX18, SP1, SP100, SPARC, SPRED1, SRF, SRPX2, STARD13, STAT5A, STC1, SVBP, SYNJ2BP, TBXA2R, TEK, TGFB1, TGFBR1, THBS1, TMSB4X, TNF, TNFSF12, VASH1, VEGFA, VEGFC, WNT5A, WNT7A, ZC3H12A, ZNF580
Column: medi-103-e37717-s007.xls-angiotgenesetHUGO-GO_ENDOTHELIAL_CELL_MIGRATION

Genes (28): CCN3, CORO1B, CXCL13, EGR3, FGF1, FGF16, FGF18, FGF2, FGF4, FGFR1, HRG, HSPB1, KDR, LGMN, MET, NOTCH1, NR4A1, NRP1, P2RX4, PLEKHG5, PRKD1, PRKD2, RAB13, SEMA5A, SMOC2, THBS1, TMSB4X, VEGFA
Column: medi-103-e37717-s007.xls-angiotgenesetHUGO-GO_ENDOTHELIAL_CELL_CHEMOTAXIS

Genes (10): APOLD1, BMPER, CXCL10, FOXP1, HOXA9, P2RX4, PRMT5, SMAD4, TCIM, TGFBR1
Column: medi-103-e37717-s007.xls-angiotgenesetHUGO-GO_ENDOTHELIAL_CELL_ACTIVATION

Genes (116): ABL1, ACVRL1, ADAM17, ADTRP, AGTR2, AKT1, AKT3, ALOX12, AMOT, AMOTL1, ANGPT1, ANGPT2, ANGPT4, ANXA1, APOA1, APOE, ATP2B4, ATP5F1A, ATP5F1B, CARD10, CD40, CDH5, CIB1, CLEC14A, CRIPTO, CSNK2B, DLL4, EFNA1, EFNB2, EGR3, EMP2, EPHA2, EPHB4, ETS1, FBXW7, FGF18, FGF2, FGFBP1, FGFR1, FOXC2, GADD45A, GATA2, GDF2, GPLD1, GPX1, GREM1, HDAC5, HDAC7, HDAC9, HIF1A, HMGB1, HMOX1, HRG, HSPB1, ID1, ITGB1, ITGB1BP1, JCAD, JUP, KDR, KLF4, MAP2K3, MAP2K5, MAP3K3, MECP2, MEF2C, MEOX2, MIA3, MMRN2, MYH9, NF1, NFE2L2, NOS3, NOTCH1, NR2E1, NR4A1, NRP1, NUS1, P2RX4, PDCD10, PDGFB, PDPK1, PIK3C2A, PIK3R3, PLCG1, PLK2, PPARG, PRCP, PRKCA, PRKD1, PRKD2, PTGS2, PTK2B, RGCC, RHOA, RHOJ, ROBO1, SCARB1, SH3BP1, SIRT1, SLIT2, SOX18, SP1, SPRED1, SRF, SRPX2, STARD13, STAT5A, TBXA2R, TGFB1, THBS1, TMSB4X, TNF, VASH1, VEGFA, VEGFC
Column: medi-103-e37717-s007.xls-angiotgenesetHUGO-GO_BLOOD_VESSEL_ENDOTHELIAL_CELL_MIGRATION

Genes (28): ADAM10, ADAM17, CCL21, CCL26, CCL27, CCL3, CCL5, CCR2, CXCL10, CXCL11, CXCL13, CXCL16, CXCR3, DEFA1, DEFA1B, GPR183, OXSR1, PIK3CD, PIK3CG, S100A7, SLC12A2, STK39, TMEM102, TNFSF14, WNK1, WNT5A, XCL1, XCL2
Column: medi-103-e37717-s007.xls-angiotgenesetHUGO-GO_T_CELL_CHEMOTAXIS

Genes (103): AGER, AIRE, ARG1, AZGP1, B2M, BTN3A2, BTN3A3, CCR2, CD1A, CD1B, CD1C, CD1D, CD1E, CD46, CD55, CD70, CD81, CD8A, CEACAM1, CLC, CLEC4G, CTSC, CTSH, CYRIB, DENND1B, DLG1, DUSP22, EMP2, FADD, FBXO38, FCGR2B, FOXP3, FUT7, FZD5, GATA3, GFUS, GNL1, GZMM, HFE, HLA-A, HLA-B, HLA-E, HLA-F, HLA-G, HMGB1, HPRT1, HSPD1, ICAM1, IFNA2, IFNB1, IL12A, IL12B, IL12RB1, IL18, IL18R1, IL18RAP, IL1B, IL1R1, IL20RB, IL23A, IL23R, IL31RA, IL4, IL6, IL7R, JAG1, KDELR1, LILRB1, MALT1, MAP3K7, MICA, MR1, MYO1G, NECTIN2, NLRP3, P2RX7, PPP3CB, PRF1, PRKCZ, PTPRC, PVR, RAB27A, RFTN1, RIPK3, RSAD2, SASH3, SCART1, SLC11A1, SLC22A13, SMAD7, STARD7, STX7, TBX21, TNFRSF1B, TNFSF4, TRAF2, TRAF6, TREX1, TRPM4, WAS, XCL1, ZBTB1, ZP3
Column: medi-103-e37717-s007.xls-angiotgenesetHUGO-GO_T_CELL_MEDIATED_IMMUNITY

Genes (6): FBXO38, HLA-A, HMGB1, HSPD1, MR1, SLC22A13
Column: medi-103-e37717-s007.xls-angiotgenesetHUGO-GO_T_CELL_MEDIATED_IMMUNE_RESPONSE_TO_TUMOR_CELL

Genes (44): AGER, AZGP1, B2M, CD1A, CD1B, CD1C, CD1D, CD1E, CEACAM1, CTSC, CTSH, CYRIB, EMP2, FADD, FCGR2B, GFUS, GZMM, HFE, HLA-A, HLA-B, HLA-E, HLA-F, HLA-G, HPRT1, IL12A, IL12B, IL12RB1, IL23A, IL23R, IL7R, LILRB1, MICA, MR1, NECTIN2, P2RX7, PPP3CB, PRF1, PTPRC, PVR, RAB27A, RIPK3, SLC22A13, STX7, XCL1
Column: medi-103-e37717-s007.xls-angiotgenesetHUGO-GO_T_CELL_MEDIATED_CYTOTOXICITY

Genes (13): CCL2, CCR2, CD99, CD99L2, CRK, CRKL, F11R, FADD, ICAM1, IL27RA, ITGAL, RIPK3, XG
Column: medi-103-e37717-s007.xls-angiotgenesetHUGO-GO_T_CELL_EXTRAVASATION

Genes (70): ANXA1, ATP7A, BATF, BCL3, BCL6, CCL19, CD46, CD80, CD86, CLEC4D, CLEC4E, EOMES, FCER1G, FGL2, FOXP1, FOXP3, GATA3, GPR183, HLX, HMGB1, IFNG, IFNL1, IL12B, IL12RB1, IL18, IL18R1, IL2, IL21, IL23A, IL23R, IL27, IL4, IL4R, IL6, IRF4, JAK3, LEF1, LGALS9, LOXL3, LY9, MALT1, MTOR, MYB, NFKBID, NFKBIZ, NLRP3, PCK1, PRKCZ, PTGER4, RARA, RC3H1, RC3H2, RELB, RIPK2, RORA, RORC, SEMA4A, SLAMF6, SMAD7, SOCS5, SPN, STAT3, STAT6, TBX21, TMEM98, TNFSF4, TSC1, ZBTB7B, ZC3H12A, ZFPM1
Column: medi-103-e37717-s007.xls-angiotgenesetHUGO-GO_T_CELL_DIFFERENTIATION_INVOLVED_IN_IMMUNE_RESPONSE

Genes (49): ADA, ADAM8, AKT1, ARG2, BAK1, BAX, BCL10, BCL2L11, BMP4, CCL5, CD27, CD274, CLC, DFFA, DNAJA3, DOCK8, EFNA1, FADD, FAS, FASLG, GIMAP8, GLI3, GPAM, HIF1A, IDO1, IL2RA, IL7R, JAK3, KDELR1, LGALS13, LGALS14, LGALS16, LGALS3, LGALS9, LMBR1L, NFKBID, PDCD1, PIP, PRELID1, PRKCQ, PTCRA, RAG1, RIPK1, RIPK3, SLC46A2, TP53, TSC22D3, WNT5A, ZC3H8
Column: medi-103-e37717-s007.xls-angiotgenesetHUGO-GO_T_CELL_APOPTOTIC_PROCESS

Genes (5): HFE, ICAM1, RFTN1, TREX1, WAS
Column: medi-103-e37717-s007.xls-angiotgenesetHUGO-GO_T_CELL_ANTIGEN_PROCESSING_AND_PRESENTATION

Genes (108): ANXA1, APBB1IP, ATP7A, BATF, BCL3, BCL6, CCL19, CD1C, CD46, CD74, CD80, CD81, CD86, CEACAM1, CLEC4D, CLEC4E, EIF2AK4, EOMES, F2RL1, FCER1G, FCGR2B, FGL2, FOXP1, FOXP3, GATA3, GPR183, HAVCR2, HLA-DMB, HLX, HMGB1, ICAM1, IFNA1, IFNA10, IFNA13, IFNA14, IFNA16, IFNA17, IFNA2, IFNA21, IFNA4, IFNA5, IFNA6, IFNA7, IFNA8, IFNB1, IFNE, IFNG, IFNK, IFNL1, IFNW1, IL12B, IL12RB1, IL18, IL18R1, IL2, IL21, IL23A, IL23R, IL27, IL4, IL4R, IL6, IRF4, ITGAL, JAK3, LCP1, LEF1, LGALS3, LGALS9, LILRB1, LOXL3, LY9, MALT1, MDK, MTOR, MYB, NFKBID, NFKBIZ, NLRP3, PCK1, PRKCZ, PSEN1, PTGER4, RAB27A, RARA, RC3H1, RC3H2, RELB, RIPK2, RORA, RORC, SEMA4A, SLAMF6, SLC11A1, SMAD7, SOCS5, SPN, STAT3, STAT6, TBX21, TMEM98, TNFSF18, TNFSF4, TP53, TSC1, ZBTB7B, ZC3H12A, ZFPM1
Column: medi-103-e37717-s007.xls-angiotgenesetHUGO-GO_T_CELL_ACTIVATION_INVOLVED_IN_IMMUNE_RESPONSE

Genes (43): ADA, BCL10, BTN2A2, CACNA1F, CARD11, CCR7, CD160, CD226, CD300A, CD81, CEACAM1, CYLD, DGKZ, DUSP22, DUSP3, ELF1, EZR, GBP1, KCNN4, LCK, LGALS3, LILRB4, MALT1, NECTIN2, PAWR, PHPT1, PRKD2, PRNP, PTPN2, PTPN22, PTPN6, PTPRJ, PVRIG, RAB29, RC3H1, RELA, RPS3, SH2D1A, SLA2, TESPA1, THY1, TRAT1, UBASH3A
Column: medi-103-e37717-s007.xls-angiotgenesetHUGO-GO_REGULATION_OF_T_CELL_RECEPTOR_SIGNALING_PATHWAY

Genes (44): ADAM10, ADAM17, ADAM8, AIF1, AIRE, APOD, APP, CCL20, CCL21, CCL27, CCL5, CCR2, CCR6, CD200, CD200R1, CD99L2, CRK, CRKL, CXCL10, CXCL12, CXCL13, DOCK8, ECM1, FADD, GPR15LG, IL27RA, ITGA4, LRCH1, OXSR1, PYCARD, RHOA, RIPK3, RIPOR2, S100A7, SELENOK, SPN, STK39, TMEM102, TNFRSF14, TNFSF14, WNK1, WNT5A, XCL1, XCL2
Column: medi-103-e37717-s007.xls-angiotgenesetHUGO-GO_REGULATION_OF_T_CELL_MIGRATION

Genes (71): ARG1, AZGP1, B2M, CCR2, CD1A, CD1B, CD1C, CD1D, CD1E, CD81, CEACAM1, CLC, CLEC4G, CYRIB, DUSP22, FADD, FBXO38, FCGR2B, FOXP3, FUT7, FZD5, GATA3, HFE, HLA-A, HLA-B, HLA-E, HLA-F, HLA-G, HMGB1, HSPD1, IFNA2, IFNB1, IL12A, IL12B, IL12RB1, IL18, IL18R1, IL1B, IL1R1, IL20RB, IL23A, IL23R, IL6, IL7R, LILRB1, MALT1, MAP3K7, MR1, NECTIN2, NLRP3, P2RX7, PPP3CB, PRKCZ, PTPRC, PVR, RIPK3, RSAD2, SASH3, SLC22A13, SMAD7, STX7, TBX21, TNFRSF1B, TNFSF4, TRAF2, TRAF6, TRPM4, WAS, XCL1, ZBTB1, ZP3
Column: medi-103-e37717-s007.xls-angiotgenesetHUGO-GO_REGULATION_OF_T_CELL_MEDIATED_IMMUNITYAGER

Genes (5): FBXO38, HMGB1, HSPD1, MR1, SLC22A13
Column: medi-103-e37717-s007.xls-angiotgenesetHUGO-GO_REGULATION_OF_T_CELL_MEDIATED_IMMUNE_RESPONSE_TO_TUMOR_CELL

Genes (35): AGER, AZGP1, B2M, CD1A, CD1B, CD1C, CD1D, CD1E, CEACAM1, CYRIB, FADD, FCGR2B, HFE, HLA-A, HLA-B, HLA-E, HLA-F, HLA-G, IL12A, IL12B, IL12RB1, IL23A, IL23R, IL7R, LILRB1, MR1, NECTIN2, P2RX7, PPP3CB, PTPRC, PVR, RIPK3, SLC22A13, STX7, XCL1
Column: medi-103-e37717-s007.xls-angiotgenesetHUGO-GO_REGULATION_OF_T_CELL_MEDIATED_CYTOTOXICITY

Genes (5): CCR2, CD99L2, FADD, IL27RA, RIPK3
Column: medi-103-e37717-s007.xls-angiotgenesetHUGO-GO_REGULATION_OF_T_CELL_EXTRAVASATION

Genes (148): ABL1, ADA, ADAM8, ANXA1, AP3B1, AP3D1, BAD, BCL6, BMP4, BTN2A2, CAMK4, CARD11, CBFB, CCL19, CCR2, CD2, CD27, CD28, CD46, CD74, CD80, CD83, CD86, CLPTM1, CR1, CRTAM, CTLA4, CYLD, CYP26B1, DROSHA, DTX1, DUSP10, EGR3, ERBB2, FANCA, FANCD2, FGL2, FOXJ1, FOXN1, FOXP3, GATA3, GLI2, GLI3, HLA-DOA, HLA-G, HLX, HMGB1, IFNA2, IFNB1, IFNG, IFNL1, IHH, IL12A, IL12B, IL12RB1, IL15, IL18, IL1A, IL1B, IL2, IL23A, IL23R, IL27, IL2RA, IL36B, IL36R, IL4, IL4R, IL7, IL7R, IRF1, IRF4, ITPKB, JAK3, KAT2A, LAG3, LEF1, LGALS9, LILRB2, LILRB4, LOXL3, MALT1, MDK, METTL3, MYB, NCKAP1L, NFATC2, NFKBID, NFKBIZ, NKAP, NLRP3, NRARP, PCK1, PIK3R6, PNP, PRDM1, PRDX2, PRELID1, PRKCZ, PTPN2, PTPRC, RAG1, RARA, RASGRP1, RC3H1, RC3H2, RHOA, RHOH, RIPK2, RUNX1, RUNX3, SART1, SASH3, SH3RF1, SHH, SLC46A2, SMAD7, SOCS1, SOCS5, SOD1, SOS1, SOX12, SOX13, SOX4, SPINK5, STAT5B, SYK, TBX21, TCF7, TESPA1, TGFBR2, TMEM131L, TNFRSF18, TNFSF4, TNFSF9, TOX, VNN1, VSIR, XBP1, ZAP70, ZBTB1, ZBTB16, ZBTB7B, ZC3H12A, ZC3H8, ZEB1, ZMIZ1, ZNF683
Column: medi-103-e37717-s007.xls-angiotgenesetHUGO-GO_REGULATION_OF_T_CELL_DIFFERENTIATION

Paper: PMC11018232 (part 1 of 2)
